Paper: PMC8645768
Gene lists read by software from the paper's tables and supplementary files (Rummagene). Names were converted to human gene symbols, whatever the organism studied; row order is not kept.

Column: CAS-112-4987-s007.xlsx-Table_S1-Table_S1_Primer_sequences_for_qRT-PCR
Caption: designed using the MGH primer bank (https://pga.mgh.harvard.edu/primerbank/). All primer sequences are listed in Table **S1**  Table S1  Click here for additional data file
Genes (9): TWIST2, TWIST1, SNAI1, IGFBP2, GAPDH, IGFBP1, ZEB2, ZEB1, SNAI2
